Paper: PMC11098743
Source: Rummagene, which extracts columns of genes from supplementary tables. Genes are given as human symbols even where the study used another organism, and not in the table's order.

Column: 41556_2024_1402_MOESM3_ESM.xlsx-CRISPRi-gene; 41556_2024_1402_MOESM3_ESM.xlsx-CRISPRa-gene
Genes (485): SLC6A6, SLC25A41, SVOPL, ABCC12, SLC45A2, SLC35F6, ABCE1, SLC22A6, SLC13A2, NHERF2, SLC39A13, ABCG5, SLC22A10, ABCA12, SLC23A3, SLC35B4, SLC25A14, NPC1, SLC13A4, SLC36A2, SLC25A45, SLC28A3, SLC36A3, SLC15A2, MFSD2B, SLC17A3, SLC27A5, ANKH, SLC41A3, SLC6A18, SLC39A9, ABCA5, SLC39A3, SLC22A3, SLC5A4, SLC26A4, SLC41A1, SLC37A2, ABCA2, SLC35E4, SLC25A11, SLC5A11, SLC25A27, SLC7A2, SLC30A10, SLC25A3, LETM1, SLC36A4, SLC27A2, SLC6A5, SFXN3, SLC50A1, SLC17A6, SLC45A1, SLC26A5, SLC39A11, SLC9C2, SLC3A2, SLC37A1, SLC22A9, SLC29A3, SLC4A9, SLC35A1, SLC22A2, SLC12A4, SLC5A7, SLC4A7, SLC67A2, SLC1A2, TAP1, MFSD1, ABCB8, SLC38A4, SLC47A1, SLC9A9, SLC3A1, ABCB4, SLC5A12, ABCF1, SLC47A2, SLC35H1, SLC35D2, SLC1A6, SLC6A8, SLC30A6, SLC25A46, SLC22A24, SLC32A1, SLC61A1, SLC41A2, SLC39A1, UCP1, SLC52A1, UCP2, SLC35G2, SLC38A5, SLC8A1, SLC22A31, SLC7A4, ABCD2, ABCD4, SLC39A7, SLC25A24, ABCG2, SLC30A2, SLC35F4, SLC48A1, SLC38A6, SLC44A5, SLC60A1, SLC25A39, SLC13A5, SLC6A19, ABCC9, SLC24A3, SLC25A10, SLC25A6, SLC28A2, SLC35F2, TAP2, SLC16A6, SLC49A3, ABCA10, SLC68A1, ABCB10, SLC45A4, SLC6A13, SLC45A3, LETMD1, XPR1, SLC29A4, SFXN2, SLC36A1, SLC13A1, SLC66A1, SLC39A8, SLC25A53, SLC25A44, SLC22A1, SLC14A2, SLC4A8, SLC22A4, SLC12A2, SLC25A31, SLC71A1, SLC38A8, SLC22A11, SLC35C1, SLC22A15, SPNS3, SLC19A3, SLC15A3, SLC4A5, SLC25A25, SLC17A4, SLC30A1, SLCO5A1, SLC2A1, SLC35A4, LETM2, SLC35A2, SLC25A38, MPC2, SLC1A5, SLC60A2, SLC66A3, ABCC3, SLC7A6, SLC5A1, SLC26A7, SLC2A11, SLC30A3, ABCA8, SFXN5, SLC25A47, SLC38A2, MFSD11, SLC9A6, SLC25A37, SLC39A4, SLC25A52, SLC9A3, ABCB5, SLC6A7, SLC25A26, SLC10A3, SLC25A33, SV2A, SLC16A11, SLC34A3, SV2B, SLC35A3, SLC71A2, SLC8A2, SLC35B1, SLCO3A1, SLC18A1, UCP3, SLC2A2, SLC75A1, SLC26A3, SLCO4C1, SLC9A7, SLC7A13, SLC7A3, SV2C, SLC12A5, ABCC6, SLC25A40, SLC25A51, SLC5A10, SLC20A1, SLC25A18, SLCO1B3, SLC25A42, SLC25A32, SLC22A5, SLC4A4, SLC8A3, SLC46A1, SLC27A6, SLCO2B1, SLC25A21, SLC44A2, SLC25A28, SLC26A11, SLC2A5, SLC29A1, SLC49A4, SLC30A7, SLC16A8, ABCC8, SLC2A12, SLC16A2, SLC30A9, SLC16A1, SLC7A9, CFTR, NIPA1, ABCD3, SLC27A4, SLC6A2, ABCG8, SLC30A5, ABCB9, ABCC2, SLC17A9, SLC2A14, SLC27A1, CTNS, SLC10A2, SLC44A4, SLC17A2, SLC67A1, ABCA13, SLC25A15, SLC27A3, SLC25A19, SLC6A15, ABCF3, SLC22A16, SLC30A4, SLC16A13, SLC16A4, SLC23A2, SLC38A9, SLC16A9, SLC8B1, SLC2A4, SLC25A2, SLC24A2, SPNS2, SLC24A5, SLC44A3, SLC1A4, SLC35B2, ABCC4, SLC5A9, ABCB11, SLC6A3, SLC44A1, SLC52A3, SLC25A5, SLC9A2, SLC4A1AP, SLC25A17, MFSD2A, SLC39A6, CLN3, SLC7A14, SLC5A5, SLC10A7, SLC17A5, SLC38A10, SLC9A1, MFSD6, SLC9B2, MTCH1, SLC24A4, SLC7A1, SLC7A10, SLCO1A2, ABCB7, ABCC5, SLC5A6, SLC2A3, SLC17A8, SLCO2A1, SLCO6A1, SLC35D3, SLC22A8, SLC10A5, SLC25A13, SLC33A2, SLCO4A1, SLC6A1, SLC38A1, SLC39A2, SLC2A7, SLC2A4RG, SLC39A10, SLC2A9, SLC1A3, SLC10A6, SLC2A10, SLC43A2, SLC10A4, SLC26A9, SLC4A1, ABCA6, SLC25A30, SLC28A1, NHERF1, SLC15A1, MPDU1, SLC5A8, SLC7A7, SLC35B3, SLC38A7, UNC93A, SLC18A2, SLC7A11, ABCA3, SLC26A8, SLC25A20, SLC13A3, SLC23A1, MFSD6L, SLC31A1, SLC4A11, SLC35G1, SLC12A9, SFXN1, SVOP, SLC2A8, SLC25A43, ABCB6, ABCB1, NIPA2, SLC6A9, SLC38A11, ABCA9, SLC25A22, SLC4A3, SLC25A36, SLC9C1, SLC5A2, ABCA4, SLC6A11, SLC43A3, SLC4A2, SLC7A5, SLC14A1, SLC35E3, ABCC1, SLC30A8, SLC35F3, SLC25A16, SLC43A1, UNC93B1, SLC35F1, SLC51A, SLC2A6, SLC15A4, SLC34A1, SLC35A5, ABCA1, SLC16A10, SFXN4, SLC16A14, SLC16A12, SLC40A1, SLC6A12, SLC52A2, SLC1A1, SLC7A8, SLC46A3, SLC16A7, SLC37A3, SLC22A13, FLVCR2, SLC1A7, SLC2A13, SLC39A5, SLC12A8, SLC9B1, SLC12A3, MFSD12, SLC12A7, SLC25A12, SLC4A10, SLC31A2, SLC26A1, SLC20A2, SLC66A2, SLC22A7, SLC16A3, SLC6A16, SLC33A1, SLC25A35, SLC6A17, SLC25A1, SLC6A14, SLC22A25, SLC46A2, SLC16A5, ABCC11, MFSD8, SLC25A4, MPC1, SLC9A5, SLC18A3, SLC12A1, SLC51B, MTCH2, ABCD1, SLC37A4, SLC10A1, ABCA7, SLC22A12, SLC6A20, SPNS1, RHBG, SLCO1B1, SLC25A29, ABCC10, SLC11A1, SLC11A2, SLC25A48, SLC35E1, SLC22A14, SLC25A23, SLC9A8, SLC19A1, SLC17A7, SLC39A14, SLC25A34, SLC9A4, SLC39A12, SLC6A4, SLC35E2B, RHCG, SLC35F5, SLC17A1, SLC38A3, ABCG4, SLC34A2, NPC1L1, ABCF2, RHAG, SLC24A1, ABCG1, SLC35D1, SLC26A6, SLC29A2, SLC19A2, SLC12A6, SLC18B1, SLC5A3, SLC22A23, SLC15A5, SLC22A17, FLVCR1, SLC26A2, SLCO1C1

Column: 41556_2024_1402_MOESM9_ESM.xlsx-Fig1-Unnamed_4; 41556_2024_1402_MOESM15_ESM.xlsx-EXTDATA_Fig1-Unnamed_4; 41556_2024_1402_MOESM15_ESM.xlsx-EXTDATA_Fig1-Unnamed_12
Genes (8): SLC7A7, SLC7A3, SLC7A8, SLC7A2, SLC3A2, SLC7A1, SLC7A5, SLC7A6

Column: 41556_2024_1402_MOESM9_ESM.xlsx-Fig1-Panel_G
Genes (62): SLC6A9, SLC3A1, SLC1A3, SLC43A2, SLC25A13, SLC36A2, SLC25A18, SLC15A1, SLC38A9, SLC36A4, SLC7A4, SLC3A2, SLC38A4, SLC6A18, SLC1A5, SLC38A11, SLC6A15, SLC6A19, SLC38A3, SLC7A8, SLC36A1, SLC17A6, SLC7A11, SLC6A20, SLC1A2, SLC38A2, SLC6A7, SLC25A15, SLC15A4, SLC7A7, SLC38A8, SLC7A14, SLC7A13, SLC15A2, SLC36A3, SLC7A1, SLC17A7, SLC7A5, SLC38A10, SLC7A9, SLC25A2, SLC7A3, SLC7A6, SLC25A12, SLC1A7, SLC7A10, SLC43A3, SLC6A5, SLC15A3, SLC1A1, SLC7A2, SLC1A4, SLC32A1, SLC6A17, SLC6A14, SLC25A22, SLC38A7, SLC43A1, SLC16A10, SLC38A1, SLC1A6, SLC17A8

Column: 41556_2024_1402_MOESM9_ESM.xlsx-Fig1-Panel_H
Genes (64): SLC3A2, SLC6A20, SLC6A18, SLC25A12, SLC36A4, SLC38A9, SLC38A2, SLC25A18, SLC7A1, SLC3A1, SLC38A10, SLC7A6, SLC7A13, SLC15A2, SLC6A19, SLC43A1, SLC7A5, SLC32A1, SLC1A5, SLC1A3, SLC38A8, SLC38A6, SLC15A1, SLC16A10, SLC25A15, SLC6A14, SLC25A13, SLC36A2, SLC1A2, SLC7A2, SLC25A2, SLC38A5, SLC36A3, SLC7A11, SLC6A17, SLC38A11, SLC36A1, SLC6A7, SLC43A3, SLC6A15, SLC25A22, SLC15A3, SLC1A6, SLC7A4, SLC1A4, SLC6A9, SLC1A1, SLC38A7, SLC6A5, SLC15A4, SLC7A14, SLC17A6, SLC7A9, SLC17A7, SLC7A3, SLC38A3, SLC7A8, SLC38A1, SLC17A8, SLC7A10, SLC7A7, SLC43A2, SLC38A4, SLC1A7

Column: 41556_2024_1402_MOESM12_ESM.xlsx-Fig4-Panel_A
Genes (14): SLC25A37, SLCO4A1, SLC44A3, ABCC1, SLC11A2, SLC38A3, SLC4A2, SLC38A4, SLC1A5, SLC40A1, SLC7A3, SLC7A11, SLC6A4, SLC25A46

Column: 41556_2024_1402_MOESM13_ESM.xlsx-Fig5-Panel_B; 41556_2024_1402_MOESM21_ESM.xlsx-EXTDATA_Fig7-Panel_B
Genes (46): SLC38A2, ABCA1, SLC4A2, SLC19A1, SLC35B1, SLC11A2, ABCC1, SLCO4A1, SLC38A5, SLC16A7, SLC25A19, SLC7A5, SLC30A9, FLVCR1, ABCE1, SLC20A1, SLC39A9, SLC16A1, SLC5A3, SFXN1, SLC25A1, ABCB7, SLC25A40, SLC25A22, SLC7A1, ABCD4, SLC38A6, SLC44A5, SLC35A1, SLC25A27, ABCF1, ABCB10, SLC29A4, MTCH2, SLC25A51, SLC25A36, SLC25A10, NIPA2, SLC31A1, SLC26A6, SLC25A3, LETM1, SLC25A42, SLC6A8, SLC30A1, SLC24A1

Column: 41556_2024_1402_MOESM13_ESM.xlsx-Fig5-Unnamed_13
Genes (63): SLC25A36, SLC11A2, SLC25A22, SLC38A1, SLC12A9, SLC25A21, LETM1, SLC25A39, MPC1, SLC5A3, SLC7A6, RHAG, SLC29A4, SLC25A27, SLC38A2, SLC35A3, SLC35B1, SLC16A5, SLC39A10, SLC25A10, SLC25A51, SLC25A42, SLC39A13, SLC25A11, SLC38A5, MPC2, SLC31A1, SLC25A19, SLC25A5, SLC4A2, SLC40A1, SLC4A1AP, SLC19A1, SLC9A7, SFXN1, ABCF1, SLC20A1, SLC4A7, SLC26A6, SLC1A5, SLC24A1, SLC25A3, SLC30A1, SLC43A1, MTCH2, SLC25A40, SLC25A1, SLC30A9, SLC38A6, FLVCR1, ABCB10, SLC16A7, SLC16A1, SLC7A1, ABCE1, ABCD4, SLC39A9, ABCB7, SLCO4A1, SLC35A1, ABCC1, SLC44A5, SLC25A38

Column: 41556_2024_1402_MOESM13_ESM.xlsx-Fig5-Unnamed_44
Genes (42): ABCC6, SLC25A22, SLC25A36, MTCH2, SFXN1, SLC16A7, ABCD4, MFSD6, SLC25A1, FLVCR1, ABCB7, ABCA1, SLC19A1, SLC25A27, SLC44A5, ABCB10, SLC31A1, SLC25A42, SLC25A10, SLC39A7, SLC38A6, SLC26A6, ABCF1, SLC16A1, ABCC1, ABCC3, SLC25A3, SLC5A3, ABCE1, SLC25A51, SLC35B1, SLC35A3, LETM1, SLC16A5, SLC24A1, SLC25A19, SLC39A9, SLC30A9, SLC39A10, SLC38A5, NPC1, SLC49A3

Column: 41556_2024_1402_MOESM14_ESM.xlsx-Fig6-Panel_C
Genes (50): SLC30A9, SLC25A46, SLC25A40, SLC19A1, FLVCR1, SLC25A27, ABCB10, SLC25A36, SLC5A3, SLCO4A1, LETM1, SLC38A2, SLC25A32, ABCB7, SLC17A5, SLC11A2, ABCE1, SLC35B1, SLC20A1, SLC25A5, SLC25A19, SLC4A7, SLC25A10, ABCA1, SLC25A3, SLC16A5, SLC25A42, SLC35A1, MTCH2, SFXN1, ABCA5, SLC26A6, ABCD4, SLC16A7, SLC29A4, SLC25A51, SLC38A5, SLC30A1, SLC25A22, SLC24A1, ABCF1, SLC7A11, SLC38A6, SLC16A1, SLC38A1, SLC35A3, SLC39A9, ABCC1, SLC31A1, SLC7A5

Column: 41556_2024_1402_MOESM14_ESM.xlsx-Fig6-Unnamed_10
Genes (14): SLC4A1AP, SLC40A1, SLC10A1, RHAG, SLCO1B3, SLC7A6, SLC17A3, SLC25A1, SLC19A2, SLC39A10, SLC38A4, SLC26A4, SLC7A1, MPC1

Column: 41556_2024_1402_MOESM14_ESM.xlsx-Fig6-Unnamed_14
Genes (30): ABCF1, SLC17A2, SLC38A6, SLC3A2, MTCH2, SLC39A7, NPC1, SLC39A10, SLC25A46, ABCC5, SLC25A10, SLC30A9, SLC2A1, SLC7A5, ABCD4, SLC35A2, SLC6A15, ABCE1, SLC16A1, ABCB7, ABCA1, SLC1A5, SLC35B1, SLC11A2, SLC44A5, SLC38A2, SLC25A3, SLC5A3, SLC25A36, SLC4A7

Column: 41556_2024_1402_MOESM14_ESM.xlsx-Fig6-Unnamed_18
Genes (13): SLC25A23, XPR1, SLC24A3, SLC39A1, SLC33A1, SLC44A2, SLCO4A1, SLC25A53, SLC35B2, SLC30A1, SLC35A1, SLC25A1, SLC39A9

Column: 41556_2024_1402_MOESM14_ESM.xlsx-Fig6-Panel_D
Genes (50): SLC16A6, SLC40A1, MFSD2B, SLC39A8, SLC8A2, SLC22A11, SLC16A1, SLC4A1, UCP2, ABCD1, SLC16A2, SLC36A4, SLC25A18, ABCD3, SLC26A9, SLC10A1, SLC4A2, ABCA1, SLC13A4, SLC44A5, SLC12A4, SLC60A1, SLCO3A1, SLC6A9, SLC9A5, MFSD12, SLC20A1, SLC25A5, ANKH, SLC34A2, SLC16A12, SLC16A10, SLC67A1, SLC30A9, NHERF2, SLC29A2, SLC6A4, SLC39A14, SLC1A1, SLC2A1, SLC29A1, SLC35C1, SLC12A2, SLC43A1, SLC4A7, SLC16A3, SLC39A13, SLC22A14, SLC67A2, ABCF3

Column: 41556_2024_1402_MOESM14_ESM.xlsx-Fig6-Unnamed_26
Genes (19): FLVCR2, MFSD2A, MPC1, SLC38A3, SLC19A1, SLCO4A1, SLC11A1, SLC7A11, SLC2A13, SVOPL, SLC7A6, SV2B, SLC38A1, SLC17A8, SLC15A5, SLC71A1, SLC31A2, SLC35E4, SLC35F5

Column: 41556_2024_1402_MOESM14_ESM.xlsx-Fig6-Unnamed_30
Genes (27): SLC49A4, SLC67A1, SLC36A4, SLC6A1, SLC16A10, SLC12A2, SLC44A5, MFSD8, SLC25A17, SLC9A5, SLC25A22, SLC52A1, ABCD1, SLC26A9, SLC44A3, SLC13A5, SLC61A1, SLC16A2, SLC1A2, SLC12A6, SLC41A3, SLC16A6, SLC31A1, SLC30A1, SLC1A1, SLC13A4, SLC12A3

Column: 41556_2024_1402_MOESM14_ESM.xlsx-Fig6-Unnamed_34
Genes (18): SLC2A1, SLC2A6, ABCC2, SLC7A3, SLC36A1, SLC2A9, SLC9A8, SLC44A2, SLC29A1, SLC4A5, SLC22A14, SLC7A11, SLC4A9, SLC12A9, SLC1A4, SLC38A2, RHCG, ABCG5

Column: 41556_2024_1402_MOESM16_ESM.xlsx-EXTDATA_Fig2-Panel_B
Genes (19): SLC43A1, SLC25A46, ABCB11, SLC7A11, SLC4A7, SLC38A2, SLC40A1, SLC11A2, SLC7A6, SLC7A5, SLC4A2, ABCC1, SLC38A1, SLC7A1, SLC20A1, SLC25A22, SLC1A5, SLC25A6, SLC25A37

Column: 41556_2024_1402_MOESM16_ESM.xlsx-EXTDATA_Fig2-Unnamed_4
Genes (39): SLC7A11, SLC47A2, SLC6A14, SLC6A4, SLC6A9, SLC25A39, SLCO4A1, SLC19A1, SLC22A11, SLC1A4, SLC1A3, SFXN1, SLC1A2, SLC7A1, SLC43A2, SLC44A4, SLC44A3, SLC4A7, SLC25A21, SLC43A1, SLC1A5, SLC38A5, SLC7A5, SLC38A3, SLC12A2, SLC7A2, SLC26A8, SLC39A13, SLC16A2, SLC7A6, SLC7A7, SLC41A3, SLC16A10, SLC7A3, SLC29A1, SLC38A4, UCP2, LETM1, SLC38A1

Column: 41556_2024_1402_MOESM17_ESM.xlsx-EXTDATA_Fig3-Unnamed_5; 41556_2024_1402_MOESM17_ESM.xlsx-EXTDATA_Fig3-Unnamed_6
Genes (6): SLC7A6, SLC7A3, SLC7A2, SLC7A7, SLC7A5, SLC7A1

Column: 41556_2024_1402_MOESM21_ESM.xlsx-EXTDATA_Fig7-Unnamed_12
Genes (29): SLC12A9, SFXN4, SLC25A24, SLC6A6, SLC31A1, SLC25A23, MTCH2, SLC20A1, SLC4A2, LETM1, SLC7A5, SLC25A51, SFXN1, ABCE1, SLC35B1, SLC25A1, SLC3A2, SLC16A1, SLC46A1, SLC25A19, ABCB7, SLC1A5, SLC35A1, SLC25A3, SLC25A32, SLC30A9, SLC11A2, ABCF1, SLC25A26

Column: 41556_2024_1402_MOESM21_ESM.xlsx-EXTDATA_Fig7-Unnamed_15
Genes (29): SLC25A40, SLC35A1, ABCE1, SLC2A8, SLC30A9, SLC38A5, MTCH2, SLC16A1, SLC25A46, SLC7A5, SLC31A1, SLC25A3, SLC7A1, SLC16A10, SLC1A5, SLC25A51, SLC38A2, SFXN1, ABCB7, SLC25A36, SLC25A10, SLC5A3, SLC44A5, SLC25A27, ABCF1, SLC35B1, SLC38A6, SLC4A7, SLC39A9

Column: 41556_2024_1402_MOESM21_ESM.xlsx-EXTDATA_Fig7-Unnamed_23
Genes (19): FLVCR1, SLC25A3, SLC20A1, ABCC1, SLC16A1, SLC25A51, ABCB7, SLC1A5, SLC38A10, SLC25A45, ABCF1, SLC6A17, MTCH2, SLC38A5, SLC7A4, SLC12A9, ABCE1, SLC7A5, ABCD4
